Paper: PMC5484535
Gene lists read by software from the paper's tables and supplementary files (Rummagene). Names were converted to human gene symbols, whatever the organism studied; row order is not kept.

Column: v1.xml-Table_3-Kinases
Genes (21): PIKFYVE, PLK1, MAP3K1, CDK6, ZAP70, MAP2K1, AURKA, MASTL, MAP2K6, ARAF, MAP2K5, MAP3K20, OSR1, RAF1, FES, AURKB, MAP4K1, MLKL, BMPR1A, SLK, RPS6KB2
